Paper: PMC3203092
Gene lists read by software from the paper's tables and supplementary files (Rummagene). Names were converted to human gene symbols, whatever the organism studied; row order is not kept.

Column: 1471-2148-11-300.nxml--Locus
Caption: We combined mtDNA and nucDNA data from previous studies of Plethodon phylogeny [**5**]  Genes used in the phylogenetic analysis of PlethodonGAPDILF3Mlc2aRPL12RHOTPIRAG-1BDNFPOMCCyt-bND4ND2
Genes (10): BDNF, GAPDH, ILF3, MT-ND2, MT-ND4, POMC, RAG1, RHO, RPL12, TPI1
